Source: Rummagene, which extracts columns of genes from supplementary tables. Genes are given as human symbols even where the study used another organism, and not in the table's order.

Genes (8): CASP3 CXCL8 EGFR IL1B IL6 MMP2 PTGS2 TP53
Column: JCLA-36-e24157.nxml--Targets
Caption: the results of the core gene network, we identified quercetin as a ligand of CASP**3**  Detailed results for molecular dockingCASP3EGFRMMP2TP53PTGS2IL1BCXCL8IL6

Paper: PMC8761429
